Gene lists read by software from the paper's tables and supplementary files (Rummagene). Names were converted to human gene symbols, whatever the organism studied; row order is not kept.

Genes (20): ZC3H13, YTHDF2, VIRMA, METTL3, RBMX, YTHDC2, CBLL1, WTAP, ZCCHC4, ALKBH5, METTL14, FMN1, HNRNPC, YTHDC1, HNRNPA2B1, FTO, YTHDF1, YTHDF3, METTL16, EIF3A
Column: fcell-09-755691.nxml--Proteins
Caption: regulatory proteins involved in m6A modification fall into three categories: “writers,” “erasers” and “readers” (**Table 1**)  Main functions of the three major groups of m6A-related proteinsMETTL3METTL14WTAPVIRMARBM15/15BMETTL16CBLL1ZC3H13ZCCHC4FTOALKBH5FMNYTHDF1YTHDF2YTHDF3YTHDC1YTHDC2IGF2BPsEIF3HNRNPA2B1HNRNPCHNRNPG

Paper: PMC8635162
